Paper: PMC3235229
Source: Rummagene, which extracts columns of genes from supplementary tables. Genes are given as human symbols even where the study used another organism, and not in the table's order.

Column: nihms313306.nxml--Gene
Caption: disassociation, changes in mRNA abundance for many genes was impressive compared to KC LCM (**Table 1**)  Selected DEGs for KC sorted vs. KC LCMIL-1RL1MMP-1IL-8CCL20MMP-3KRT6BAREGHB-EGFCXCL2KRT6AS100A9CXCR4S100A8CXCL3CXCL1S100A7STAT3RNase 7NGALIL-1F9elafinIL-1R2TNFIL-20IL-1αTGF-αIL-15IL-23AIFN-κHLA-DQB2HLA-DPA1PNPLA3CD1ACD207HLA-DPB1
Genes (32): IL36G, S100A8, TGFA, LCN2, IL1A, S100A7, CCL20, RNASE7, IL15, PNPLA3, MMP3, CXCL8, PI3, KRT6A, CXCL3, IL23A, TNF, MMP1, CXCR4, AREG, S100A9, KRT6B, IFNK, CXCL2, CD1A, IL1R2, CXCL1, IL33R, CD207, IL20, HBEGF, STAT3

Column: nihms313306.nxml--mRNA
Genes (25): MMP3, HLA-DQB2, S100A9, S100A8, PI3, TNF, PNPLA3, CD1A, IL36G, CXCR4, CD207, CXCL3, CCL20, STAT3, CXCL2, AREG, HLA-DPA1, IL23A, KRT6B, HLA-DPB1, LCN2, KRT6A, S100A7, CXCL1, IL15
